Paper: PMC10359709
Source: Rummagene, which extracts columns of genes from supplementary tables. Genes are given as human symbols even where the study used another organism, and not in the table's order.

Column: Table_8.xlsx-validation_II-Unnamed_6; Table_1.xlsx-validation_II-Unnamed_6; Table_7.xlsx-validation_II-Unnamed_6
Caption: Click here for additional data file
Genes (6): HRAS, NRAS, BRAF, KRAS, EGFR, TP53

Column: Table_8.xlsx-Hotspot_CoverageRegion_Report-Gene; Table_7.xlsx-Hotspot_CoverageRegion_Report-Gene
Caption: Click here for additional data file
Genes (50): NPM1, MET, ERBB4, APC, BRAF, STK11, CTNNB1, EZH2, KIT, NOTCH1, SMARCB1, PIK3CA, RB1, KRAS, GNA11, HRAS, AKT1, ATM, FGFR2, SRC, NRAS, PTPN11, HNF1A, GNAS, ERBB2, ALK, IDH2, VHL, FGFR3, FGFR1, KDR, MLH1, RET, SMO, CSF1R, PDGFRA, JAK2, PTEN, MPL, EGFR, CDH1, SMAD4, CDKN2A, ABL1, FBXW7, JAK3, IDH1, TP53, GNAQ, FLT3
